Paper: PMC8799145
Gene lists read by software from the paper's tables and supplementary files (Rummagene). Names were converted to human gene symbols, whatever the organism studied; row order is not kept.

Column: tcr-09-12-7562.nxml--Genes
Caption: Mutations were identified in 27 of the 192 cases. As shown in **Table 2**  Driver gene mutation profile in patients with LCC (n=192)EGFRWide typeMutationEML4-ALKKRASROS1BRAFPIK3CA
Genes (5): BRAF EGFR KRAS PIK3CA ROS1
